Paper: PMC7774600
Gene lists read by software from the paper's tables and supplementary files (Rummagene). Names were converted to human gene symbols, whatever the organism studied; row order is not kept.

Column: Table_1.docx-0-Genes
Caption: (Takara Bio, Dalian, China). All primers (12 hub genes and β-actin) are shown in **Supplementary Table 1**  Click here for additional data file
Genes (12): ACTR2, ACTR3, ARF4, GLMN, M6PR, PGRMC1, PSMA3, RPS23, RPS27L, SIAH1, SNAP23, WDR12

Column: Table_1.docx-1-symbol
Caption: (Takara Bio, Dalian, China). All primers (12 hub genes and β-actin) are shown in **Supplementary Table 1**  Click here for additional data file
Genes (76): ACTN1, ACTR2, ACTR3, ADRB2, AJUBA, ARF1, ARF4, ARPC5, ASB16, C3, CAPZA2, CCAR1, CDC26, CDK7, CDKN1B, CHERP, CLTA, COMMD6, COPS8, CPSF2, CTTN, DDX47, DYNC1LI1, DZIP3, ELAVL1, EMG1, FBXL15, FBXO2, FBXO31, FBXW5, GLMN, GTF2E1, H2AC14, HDAC2, HSPA9, KIF2A, LAMTOR2, LSM3, LSM5, M6PR, MAPRE1, MKRN1, MRPL33, MRPS5, MYH9, NEDD4, NIFK, PGRMC1, PLRG1, POLR2J, POLR2K, PPP2CB, PSMB2, PXN, RAB14, RANBP2, RAP1A, RCHY1, RHOA, RNF4, RPL36, RPS20, RPS23, SF3B6, SIAH1, SNAP23, SNU13, SRSF7, STAM, STAM2, UBE2D3, UBE2H, UBE2L6, UBE4A, UTP15, WDR12

Column: Table_1.docx-2-symbol
Caption: (Takara Bio, Dalian, China). All primers (12 hub genes and β-actin) are shown in **Supplementary Table 1**  Click here for additional data file
Genes (13): CCT5, EIF3M, MRPL15, PSMA3, RPL17, RPL18A, RPL21, RPL26, RPLP2, RPS11, RPS12, RPS24, RPS27L

Column: Table_1.docx-3-symbol
Caption: (Takara Bio, Dalian, China). All primers (12 hub genes and β-actin) are shown in **Supplementary Table 1**  Click here for additional data file
Genes (127): ACTR2, ACTR3, ACTR6, AGPAT5, AGPS, ALAD, APIP, ARF4, ATAD1, ATP6V1G1, ATP7B, C6orf62, C8orf48, C9orf40, CAAP1, CCNC, CDC50A, CDK8, CEP57L1, CEP78, CFL2, COQ3, COX7A2L, CYP20A1, CYP3A5, CYP51A1, DCK, DCPH1, DCUN1D5, DDIT4, DIAPH2, DPH3, EDEM1, EID2B, ENOPH1, EVA1A, EXOSC3, FAIM, FAM124A, FAM91A1, FERMT2, FMR1, GBP1, GID4, GLIPR2, GLMN, GPN3, HEATR3, HMGCR, IDH3A, IER3IP1, IFI16, INTS13, JRKL, KIAA1143, KLHDC10, LGALS3BP, LIMD2, LIN7C, LPGAT1, LRIF1, LURAP1L, M6PR, MARCKS, MCMBP, MCUR1, MIMS2, MORF4L1, MTERF3, MTMR2, NARS1, NIPSNAP3B, NOAZFP, NPTN, NR2F2, NUDT15, NXN, PALLD, PDCL3, PDIK1L, PGGT1B, PGRMC1, PIP4K2A, PLEKHO1, POC5, POLR2J2, PPP1CB, QPRT, RABL3, RBM12B, RBM34, RBM7, RIOK1, RNFT1, RPRD1A, RPS23, RSRC1, SCD, SEL1L3, SERPINH1, SIAH1, SLC25A24, SLC33A1, SLC35A2, SLC35B3, SLC39A9, SLIT2, SNAP23, SPAG16, SUSD3, TADA1, TBC1D9, TIGD2, TMEM123, TPM4, TRDMT1, TRPM7, TSEN15, TUBGCP4, TUSC1, TXNDC9, UBE2NL, VPS26C, WDR12, ZCCHC9, ZNF217, ZNF354A

Column: Table_1.docx-4-symbol
Caption: (Takara Bio, Dalian, China). All primers (12 hub genes and β-actin) are shown in **Supplementary Table 1**  Click here for additional data file
Genes (55): ACTB, ACYP2, ALDOA, ANKRD37, ANXA8L1, AP1S1, ARMH3, ATCAY, ATP13A3, ATP6V0E1, ATP7A, BCL7A, BOLA3, BST1, CETN3, CNIH1, DCTN6, DKK1, DNAJC19, DYNLRB1, ERO1A, GTF2A2, HSPB8, HSPH1, KRT18, LAMTOR5, LGR4, LRRC40, LY96, MED31, MFSD1, NAA20, NDUFC2, NUDT9, OSTM1, PSMA1, PSMA3, PTCD3, PTS, ROR1, RPS27L, RWDD1, SCARB1, SEC11C, SERF1A, SH2D5, SLIRP, SSBP1, TAF9, TANC1, THAP8, TMEM138, TMEM167A, TPP1, TRMT1L
